Paper: PMC7082630 (part 1 of 2)
Source: Rummagene, which extracts columns of genes from supplementary tables. Genes are given as human symbols even where the study used another organism, and not in the table's order.

Column: mmc6.xlsx-Sheet1-Unnamed_4
Genes (550): ABCD3, ABCE1, ACLY, ACO2, ACOT7, ACSL5, ACTR1A, ACTR2, ACTR3, ADAR, ADH5, ADSL, ADSS2, AHCY, AHSA1, AIMP2, AK2, AKAP12, AKR1A1, ALDH18A1, ALDH1A3, ALDH9A1, ALDOA, ANLN, ANP32A, ANP32B, ANXA1, AP1B1, APEX1, APMAP, AQR, ARF4, ARF5, ARPC1B, ATAD1, ATIC, ATP5F1C, ATP5PD, ATXN10, BAG2, BAIAP2, BAZ1B, BLMH, BPNT1, C8orf33, CACYBP, CALR, CAMK2D, CAND1, CANX, CAP1, CAPN1, CAPN2, CAPNS1, CAPZB, CARM1, CAST, CBX1, CCAR2, CCN1, CCT3, CCT4, CCT5, CCT7, CCT8, CDC42, CDCP1, CFL1, CHORDC1, CISD2, CLIC1, CLIC4, CLPTM1, CLTC, CLUH, CMAS, CNBP, CNN2, CNN3, COLGALT1, COPA, COPB2, CORO1B, CORO1C, CPNE3, CPOX, CPSF6, CSDE1, CSE1L, CSRP1, CTNNA1, CTPS1, CTSD, DCK, DCTD, DCTN1, DDB1, DDOST, DDX1, DDX20, DDX24, DDX39A, DDX39B, DDX42, DDX6, DFFA, DHX9, DIS3, DKC1, DLD, DLGAP4, DNAAF10, DNAJA1, DNAJA2, DNAJB1, DNPH1, DSP, DSTN, DTYMK, DUT, EDC3, EEF1G, EEF2, EFTUD2, EIF2A, EIF2B5, EIF2S1, EIF2S2, EIF3A, EIF3B, EIF3D, EIF3K, EIF4A3, EIF4G1, EIF5B, EIF6, ELAC2, EML2, ENO1, EPCAM, EPRS1, EREG, ERH, ERI1, ERO1A, ERP44, ESD, ESRP1, ETF1, ETHE1, EXOSC10, EXOSC2, FABP5, FARSB, FASN, FASTKD4, FAT1, FBL, FBXO2, FDPS, FDXR, FERMT2, FKBP2, FKBP4, FLNA, FLNB, FSCN1, FUBP1, FUS, FXR2, G3BP1, G3BP2, G6PD, GANAB, GAPDH, GAR1, GCN1, GDI1, GDI2, GEMIN5, GET3, GFPT1, GMPS, GNAI1, GNB1, GNB2, GORASP2, GRSF1, GRWD1, GSR, GSS, GSTP1, GTF2F2, GTSF1, HADHA, HAT1, HGS, HINT1, HK2, HLA-C, HLTF, HMGB2, HMOX2, HNRNPA1, HNRNPA2B1, HNRNPA3, HNRNPD, HNRNPDL, HNRNPF, HNRNPH1, HNRNPH2, HNRNPK, HNRNPL, HNRNPM, HNRNPR, HNRNPU, HNRNPUL1, HSD17B10, HSP90AA1, HSP90AB1, HSPA4, HSPA4L, HSPA9, HSPD1, HSPH1, IARS2, IBA57, ID1, IDH1, IL18, IMPDH2, IPO5, ISYNA1, ITGA6, ITGB1, ITGB4, ITPRID2, JMJD6, KARS1, KCMF1, KDM1A, KDM3B, KEAP1, KHSRP, KIFC1, LAP3, LARS1, LDHB, LGALS1, LGALS3BP, LIN7C, LMNA, LMNB1, LMNB2, LRBA, LRPPRC, LTA4H, LUC7L2, LUC7L3, MACROH2A1, MAD2L1, MAK16, MANF, MAP1S, MAP2K3, MAP4, MATR3, MCM2, MCM3, MCM5, MCMBP, MCTS1, MDH1, MDH2, MEMO1, METAP2, METTL1, METTL3, MGST1, MIF, MKI67, MRPS18A, MSH6, MTAP, MTHFD1L, MVD, MVP, MYH9, MYOF, NAA50, NANS, NAP1L1, NARS1, NASP, NAT10, NCAPG, NCAPH, NCBP1, NDUFA10, NMD3, NOC2L, NOL11, NOP10, NOP2, NOP56, NOP58, NOSIP, NPC2, NPLOC4, NSF, NSUN2, NSUN5, NT5DC1, NTMT1, NUDCD1, NUP37, NUP88, NUP98, NXF1, OTUB1, P4HB, PA2G4, PAICS, PALLD, PARP1, PCBP1, PCNA, PDCD11, PDE12, PDHA1, PDLIM1, PDLIM2, PDLIM5, PELO, PFAS, PFN1, PFN2, PGAM1, PGD, PGK1, PHF5A, PHGDH, PKM, PLCB3, PLEC, PLRG1, PMPCA, PMPCB, PNP, PPA1, PPAT, PPIA, PPIL1, PPP2R1A, PPP2R5E, PPP4C, PRDX1, PRDX3, PRDX4, PRDX5, PRDX6, PRKCSH, PRKDC, PRMT1, PRPF19, PRPF4, PRPF6, PRPS2, PRRC2C, PSAT1, PSMA5, PSMA6, PSMC1, PSMC2, PSMC3, PSMC5, PSMC6, PSMD13, PSMD2, PSMD4, PSMD5, PSME2, PSME3, PTGES3, PWP1, PXN, PYCR1, PYGB, RAB18, RAB1A, RAB7A, RABGGTB, RAC1, RACK1, RAD21, RAN, RANBP1, RANBP2, RANGAP1, RARS1, RB1, RBBP4, RBM17, RBM22, RBM28, RCC2, REEP5, RFC4, RHOA, RNF20, RNH1, RPA1, RPA2, RPL10, RPL10A, RPL11, RPL12, RPL13A, RPL14, RPL18, RPL18A, RPL23, RPL27A, RPL28, RPL3, RPL30, RPL36, RPL4, RPL5, RPL8, RPS11, RPS12, RPS15A, RPS16, RPS17, RPS2, RPS20, RPS27A, RPS28, RPS29, RPS3, RPS3A, RPS5, RPS8, RRBP1, RRM1, RRM2, RSL1D1, RTCB, RTRAF, RUVBL2, SBDS, SCRN1, SDHA, SDHB, SEC13, SEH1L, SERPINB9, SF3A3, SF3B1, SF3B6, SFN, SGTA, SH2D4A, SH3GL1, SH3GLB2, SHMT2, SLC25A5, SLC3A2, SLK, SMU1, SND1, SNRNP40, SNRNP70, SNRPC, SNRPD2, SNRPF, SOD1, SORD, SPINT1, SPINT2, SPTAN1, SPTBN1, SPTLC2, SQSTM1, SRP72, SRPRB, SRRT, SRSF1, SRSF3, SRSF7, SRSF9, SRXN1, SSRP1, STAG2, STIP1, STRAP, SUCLG1, SUGT1, SUPT16H, SYNCRIP, TAF15, TARS1, TBC1D15, TBCA, TCF25, TCP1, TES, TIMM50, TLN1, TM9SF2, TOP1, TPI1, TPT1, TRIM25, TRIM28, TSFM, TUFM, TXN, TXNDC17, TXNDC5, U2AF2, U2SURP, UBAP2L, UBE2K, UBE2O, UBE2S, UNC45A, UQCRC1, UQCRC2, UROD, VARS1, VDAC1, VDAC3, VPS35, VTA1, WDR36, WDR43, WDR5, XPO5, XRCC5, YARS1, YWHAE, YWHAH, YWHAQ, YWHAZ, ZC3HAV1, ZNF706, ZRANB2, ZYX

Column: mmc7.xlsx-Sheet1-Unnamed_4
Genes (1252): AARS1, ABCD3, ABCE1, ABCF1, ABCF2, ABHD10, ABHD12, ACAA1, ACAD9, ACADVL, ACAP2, ACAT1, ACLY, ACO2, ACOT7, ACOX1, ACSL3, ACSL4, ACSL5, ACTL6A, ACTN1, ACTN4, ACTR10, ACTR2, ACVR1, ADAM10, ADAM15, ADAM17, ADAM9, ADH5, ADISSP, ADK, ADSS2, AEBP2, AFG2A, AGK, AGO2, AGPS, AHCY, AIFM1, AIMP2, AJUBA, AK2, AKAP12, AKAP17A, AKT1S1, ALDH16A1, ALDH18A1, ALDH1A3, ALDH1B1, ALDH9A1, ALDOA, AMFR, AMPD2, ANKFY1, ANKRD40, ANLN, ANP32B, ANXA1, ANXA11, ANXA7, AP1G1, AP2M1, AP3D1, APEX1, APLP2, ARCN1, ARF5, ARHGAP29, ARHGEF10, ARHGEF2, ARRB1, ASCC1, ASMTL, ASPSCR1, ATAD3B, ATG3, ATG7, ATIC, ATOX1, ATP1A1, ATP1A3, ATP1B1, ATP1B3, ATP2A2, ATP2C1, ATP5F1A, ATP5F1C, ATP5PD, ATP6V1B2, ATXN10, BABAM2, BAG2, BAZ1B, BAZ2A, BCL10, BECN1, BIRC6, BKGD, BOLA1, BOLA2, BOP1, BPHL, BPNT1, BPTF, BRIX1, BSG, BTAF1, BUB1, BUB1B, BUB3, C2orf69, C8orf33, C8orf82, CACYBP, CAD, CALR, CAMK2D, CAMK2G, CAND1, CANX, CAP1, CAPN1, CAPN2, CAPNS1, CAPZB, CARM1, CAST, CAT, CBL, CCAR2, CCDC22, CCN1, CCT2, CCT3, CCT4, CCT5, CCT7, CCT8, CD320, CD40, CD44, CD9, CDA, CDC20, CDC27, CDC37, CDC37L1, CDC42, CDCP1, CDH1, CDK12, CDK2, CDK5RAP3, CDK6, CDKAL1, CENPV, CFL1, CHAF1A, CHD1, CHD4, CHERP, CHORDC1, CHPF, CHRAC1, CIAPIN1, CIB1, CIBAR1, CISD2, CIT, CKAP5, CKB, CLIC1, CLIC4, CLNS1A, CLPB, CLTC, CLTCL1, CLUH, CMBL, CNBP, CNN2, CNOT1, CNOT12, CNOT4, CNPY2, CNPY3, COA7, COLGALT1, COMT, COPA, COPB1, COPB2, COPG1, COPS4, CORO1C, COX20, CPNE1, CPNE3, CPOX, CPSF1, CPSF2, CPSF6, CPT1A, CRABP2, CRKL, CRYZ, CRYZL1, CS, CSDE1, CSE1L, CSRP1, CSRP2, CSTF1, CSTF3, CTCF, CTDP1, CTNNA1, CTNNB1, CTNND1, CTPS1, CTSB, CTSD, CTU1, CUL3, CUTC, CWC22, CWF19L1, CYC1, CYFIP1, CYFIP2, CYP24A1, DAG1, DARS1, DARS2, DAZAP1, DBR1, DCAF13, DCTD, DCTN1, DCTN4, DCUN1D1, DCXR, DDB1, DDX1, DDX10, DDX21, DDX23, DDX24, DDX27, DDX39A, DDX39B, DDX42, DDX46, DDX5, DDX54, DDX55, DDX6, DHRS1, DHX15, DHX16, DHX29, DHX30, DHX37, DHX38, DHX9, DIDO1, DIP2B, DIS3, DKC1, DLD, DLGAP4, DNAAF10, DNAJA1, DNAJA2, DNAJA3, DNAJB1, DNAJB4, DNAJC11, DNAJC7, DNM1L, DNMT1, DNPEP, DOHH, DPF2, DPYSL3, DSP, DUS3L, DUSP12, DUT, DYNC1H1, DYNC1LI1, E2F4, ECI2, EDC3, EDC4, EEF2, EFTUD2, EGFR, EGLN1, EIF2A, EIF2AK2, EIF2B1, EIF2D, EIF2S1, EIF2S2, EIF2S3, EIF3A, EIF3B, EIF3D, EIF3E, EIF3I, EIF3J, EIF3K, EIF4A1, EIF4A3, EIF4E, EIF5, EIF5B, EIF6, ELAC2, ELOB, ELP1, EMG1, EML2, EML4, ENO1, ENOSF1, EPCAM, EPHA2, EPRS1, ERBB2, ERH, ERI1, ERO1A, ERP44, ERRFI1, ESD, ESRP1, ESYT1, ETF1, ETFA, ETHE1, EWSR1, EXOC5, EXOSC3, EXOSC4, EXOSC5, EXOSC8, EXT2, EZR, F11R, FABP5, FAM3C, FAM91A1, FANCI, FARSA, FAS, FASN, FASTKD2, FASTKD4, FBL, FBXL18, FBXO30, FBXO42, FBXW11, FCF1, FDFT1, FDXR, FECH, FHL2, FKBP1A, FKBP2, FKBP4, FKBP5, FLII, FLNA, FLNB, FLNC, FNDC3A, FSAF1, FSCN1, FTSJ3, FUBP1, FUBP3, FUS, FXR2, G3BP1, G6PD, GAK, GALK1, GALM, GALNT1, GAMT, GAN, GANAB, GAPDH, GAPVD1, GAR1, GART, GBE1, GCLC, GCN1, GDF15, GDI1, GDI2, GEMIN4, GEMIN5, GET3, GFPT1, GGCT, GIT1, GLG1, GLMN, GLO1, GLOD4, GLRX, GLS, GMPR2, GMPS, GNB1, GNB1L, GNB2, GNL1, GNL3, GNL3L, GOLPH3, GORASP2, GOT2, GPD1L, GPD2, GPHN, GPKOW, GPS1, GPX1, GRHPR, GRSF1, GRWD1, GSDMD, GSPT1, GSR, GSS, GSTP1, GTF3C1, GTF3C2, GTF3C4, GTF3C5, GTPBP1, GTSF1, HADHA, HARS1, HAT1, HCCS, HCFC1, HDGF, HDLBP, HELLS, HGS, HIBCH, HINT1, HIP1, HIP1R, HK1, HK2, HLA-A, HLA-B, HLA-C, HMOX2, HNRNPA0, HNRNPA1, HNRNPA2B1, HNRNPA3, HNRNPD, HNRNPDL, HNRNPF, HNRNPH1, HNRNPK, HNRNPL, HNRNPM, HNRNPR, HNRNPU, HPRT1, HS6ST2, HSD17B10, HSDL2, HSP90AA1, HSP90AB1, HSPA4, HSPA4L, HSPA8, HSPD1, HSPH1, IARS1, IDH1, IDH3A, IFIT5, IGF2BP2, IGF2BP3, IGF2R, IL18, IMPDH2, INTS11, INTS4, INTS7, INTS9, IPO4, IPO5, IQGAP1, ISCU, ISYNA1, ITGA3, ITGA6, ITGB1, ITGB4, ITGB5, ITPRID2, IVNS1ABP, JUP, KANSL2, KCMF1, KCNK6, KCTD3, KDM1A, KDM1B, KDM3B, KIAA1671, KIF20A, KIF23, KIF2C, KIF5B, KLHDC4, KLHL11, KLHL7, KPNA1, KPNA2, KPNB1, KRR1, LACTB2, LAMC1, LAP3, LARS1, LAS1L, LCMT1, LDLR, LEMD3, LGALS1, LIG3, LIMD1, LIMS1, LLGL1, LMAN1, LMAN2, LMNA, LMNB1, LMNB2, LRPPRC, LRRC59, LRWD1, LSM12, LTA4H, LUC7L2, LUC7L3, LYAR, MACROD1, MACROH2A1, MAK16, MALT1, MAP1S, MAP2K4, MAP2K7, MAP7D1, MAPK1, MARS2, MBD3, MCM2, MCM3, MCM5, MCM6, MCM7, MCMBP, MDH1, MDH2, MDN1, MEMO1, MEPCE, MESD, METAP2, METTL1, METTL3, MFN2, MID1, MIF, MKI67, MKLN1, MMS19, MNAT1, MOCOS, MON2, MOV10, MPG, MPI, MRPL11, MRPL14, MRPL17, MRPL18, MRPL3, MRPL32, MRPL37, MRPL44, MRPS18A, MRPS21, MRPS30, MRPS31, MRPS9, MRTO4, MSH2, MT-ATP8, MTA2, MTAP, MTCH1, MTCH2, MTG2, MTHFD1L, MTHFD2, MTMR6, MTPAP, MYG1, MYH14, MYH9, MYO1C, MYO1D, MYO6, MYOF, NAA10, NAA15, NAA25, NAA50, NAE1, NAMPT, NANS, NAPRT, NARS1, NASP, NAT10, NAXE, NCAPD2, NCAPD3, NCAPG, NCAPG2, NCAPH, NCBP2, NCKAP1, NDRG1, NDUFA10, NDUFA5, NDUFAF3, NDUFB7, NDUFS1, NDUFS8, NDUFV1, NELFE, NFKB1, NFKB2, NFKBIB, NFS1, NIP7, NIPSNAP1, NIT1, NKRF, NLRP2, NMRAL1, NOA1, NOB1, NOC2L, NOCT, NOL11, NOL6, NOP10, NOP2, NOP56, NOP58, NOSIP, NOTCH1, NPC2, NPLOC4, NRDC, NSF, NSMCE2, NSUN2, NSUN5, NT5C2, NT5DC1, NTMT1, NUBP1, NUBP2, NUDCD1, NUDCD2, NUP153, NUP155, NUP160, NUP188, NUP210, NUP37, NUP50, NUP85, NUP88, NUP93, NUP98, NUSAP1, OAT, OCIAD1, ODC1, OGDH, OGFOD1, OGFR, OSBPL10, OSBPL11, OSGEP, OVCA2, P3H1, P4HA1, PA2G4, PABPN1, PACSIN2, PAFAH1B1, PAICS, PAIP1, PAK4, PALD1, PALLD, PAPSS1, PARK7, PARN, PARP1, PARP4, PAXX, PCBP1, PCGF6, PCK2, PCNA, PCYOX1, PDCD11, PDCD2L, PDCL3, PDF, PDIA3, PDIA5, PDIA6, PDLIM1, PDLIM2, PDLIM5, PDLIM7, PDP1, PDS5A, PDZD8, PEBP1, PELO, PELP1, PEPD, PES1, PFAS, PFKL, PFKM, PFKP, PFN1, PFN2, PGAM5, PGD, PGGT1B, PGK1, PGP, PHF5A, PHF6, PHGDH, PIGT, PITPNB, PKM, PKN2, PLA2G4A, PLCB3, PLEC, PLOD1, PLOD3, PLRG1, PLS3, PLXNB2, PM20D2, PMPCA, PNP, POFUT1, POLA1, POLA2, POLD1, POLD3, POLR1A, POLR1B, POLR1C, POLR1E, POLR1H, POLR2A, POLR2B, POLR3B, POLRMT, POP1, PPA1, PPA2, PPAT, PPFIBP1, PPIA, PPIB, PPID, PPIF, PPIG, PPIL1, PPME1, PPP1R14B, PPP2R1A, PPP4C, PPP5C, PPP6R1, PPP6R3, PRDX1, PRDX3, PRDX4, PRDX6, PRIM2, PRKAA1, PRKAR1A, PRKCD, PRKCI, PRKCSH, PRKD2, PRKDC, PRKRA, PRMT1, PRMT3, PROCR, PRPF19, PRPF4, PRPF6, PRPS1, PRPS2, PRPSAP1, PRRC2C, PSAT1, PSMA4, PSMA6, PSMB1, PSMB2, PSMB3, PSMC1, PSMC2, PSMC3, PSMC4, PSMC5, PSMC6, PSMD1, PSMD11, PSMD12, PSMD2, PSMD4, PSMD5, PSMD6, PSMD9, PSME1, PSME2, PSMG2, PSTPIP2, PTBP1, PTBP3, PTGES3, PTGFRN, PTGR1, PTGR3, PTK2, PTK7, PTPA, PTPN1, PWP1, PWP2, PXN, PYCR1, PYCR2, PYCR3, PYGB, QTRT1, RAB14, RAB35, RAB3GAP1, RAB7A, RABEPK, RABGGTA, RABL6, RAC1, RAC2, RACK1, RAD18, RAD50, RAD54B, RAE1, RAN, RANBP1, RANBP2, RARS1, RAVER1, RB1, RBBP4, RBBP5, RBM12B, RBM17, RBM22, RBM25, RBM28, RBM39, RBM4, RBM4B, RBMX2, RBP1, RBP7, RBPJ, RCC1, RCC2, RDH10, RELA, RFC5, RHOA, RHOC, RHOF, RHOT1, RHPN2, RIC8A, RIF1, RIN1, RMND5A, RNF114, RNF126, RNF138, RNF2, RNF20, RNF7, RNH1, RNMT, ROCK1, ROCK2, ROMO1, RPA1, RPA2, RPAP3, RPF1, RPF2, RPL10, RPL10A, RPL11, RPL12, RPL13A, RPL14, RPL18, RPL18A, RPL23, RPL24, RPL27A, RPL3, RPL30, RPL32, RPL34, RPL36, RPL36AL, RPL4, RPL5, RPL7A, RPL8, RPL9, RPS11, RPS12, RPS15A, RPS17, RPS2, RPS21, RPS27A, RPS28, RPS3, RPS3A, RPS4X, RPS5, RPS6, RPS6KA1, RPS8, RPSA, RRBP1, RRM1, RRM2, RRP12, RRP9, RSBN1, RSL1D1, RTN3, RUFY1, RUVBL2, SAAL1, SAE1, SAFB, SAP18, SCYL1, SDAD1, SDF2L1, SDHA, SDHB, SDSL, SEC13, SEC23A, SEC23B, SEC23IP, SEC24A, SEC24B, SEC24C, SEC31A, SEH1L, SEPTIN7, SEPTIN9, SERPINB9, SF1, SF3A3, SF3B1, SF3B3, SF3B6, SGTA, SH3BP1, SH3GL1, SH3GLB2, SHMT2, SINHCAF, SIRT1, SLC25A20, SLC25A22, SLC25A5, SLC4A1AP, SLK, SMAD1, SMARCB1, SMARCC1, SMARCC2, SMC1A, SMC2, SMC3, SMCHD1, SMG8, SMN1, SMS, SMU1, SND1, SNRNP200, SNRNP40, SNRNP70, SNRPC, SNRPD2, SNRPD3, SNRPF, SNU13, SNX6, SOD1, SON, SORD, SPG21, SPINDOC, SPINT1, SPINT2, SPTBN1, SPTLC2, SQSTM1, SRBD1, SRI, SRP19, SRP54, SRP72, SRP9, SRPRB, SRRM2, SRRT, SRSF3, SRXN1, SSRP1, SSU72, ST14, STIP1, STK38L, STX12, STX18, STX7, STXBP2, SUCLG1, SUGT1, SUN1, SUPT16H, SUV39H2, SYMPK, SYNCRIP, TACO1, TAF10, TALDO1, TAPBP, TARS1, TATDN1, TBC1D15, TBCA, TBCE, TBL2, TBL3, TCEA1, TCP1, TES, TEX264, TFRC, THOC2, THOC5, THOC6, THOP1, THUMPD1, THUMPD3, THYN1, TIGAR, TIMP1, TK1, TLN1, TM9SF2, TM9SF3, TM9SF4, TMEM126A, TMEM209, TMEM214, TMPO, TMTC3, TNPO1, TNS4, TOP1, TOR1AIP2, TPI1, TPT1, TPX2, TRAF2, TRAP1, TRIM25, TRIM27, TRIM28, TRIM47, TRIM72, TRIP13, TRIP6, TRMT112, TRMT61A, TSFM, TSPAN14, TTF2, TTI1, TTLL12, TUBB6, TUBB8, TUFM, TWF2, TXN, TXNDC17, TXNDC5, TXNRD1, U2AF2, U2SURP, UACA, UAP1, UBA1, UBA6, UBAP2L, UBE2G2, UBE2L3, UBE2O, UBE2R2, UBE2V2, UBL5, UBR4, UBR7, UFD1, UNC45A, UPF1, UPF2, UQCRC2, URB1, UROD, USP10, USP14, USP24, USP3, USP7, UTP15, UTP20, UTP23, UTP4, UTP6, VARS1, VAT1, VBP1, VCP, VDAC1, VDAC2, VDAC3, VPS28, VPS29, VPS35, VPS37A, VPS51, VRK1, WAC, WARS1, WASF2, WBP4, WDCP, WDFY1, WDHD1, WDR11, WDR12, WDR3, WDR33, WDR36, WDR4, WDR43, WDR5, WDR73, WDR74, WDR77, WRNIP1, XAB2, XPNPEP1, XPO1, XPO5, XPO7, XRCC6, YARS1, YWHAE, YWHAG, YWHAH, YWHAQ, ZFAND1, ZFAND2B, ZFPL1, ZFR, ZGPAT, ZNF346, ZNF428, ZNF598, ZNF622, ZNF787, ZNRD2, ZPR1, ZRANB2, ZW10, ZYX

Column: mmc4.xlsx-Ranking_of_targets-Gene_name
Genes (2002): AAMP, AARS1, AASDHPPT, ABCE1, ABCF3, ABHD10, ABHD11, ABHD14B, ABI1, ABI2, ACAA2, ACACA, ACAD8, ACAD9, ACADM, ACADS, ACADSB, ACADVL, ACAP2, ACAT1, ACAT2, ACBD3, ACBD7, ACIN1, ACLY, ACO1, ACO2, ACOT11, ACOT13, ACOT7, ACOX1, ACSS2, ACTL6A, ACTN4, ACTR10, ACTR2, ACTR3, ACY1, ACYP1, ADA, ADAM9, ADD1, ADH5, ADISSP, ADK, ADO, ADRM1, ADSL, ADSS2, AFDN, AFTPH, AGAP3, AGL, AGO2, AHCY, AHCYL1, AHNAK, AHNAK2, AHSA1, AIDA, AIFM1, AK1, AK2, AK4, AKAP13, AKR1A1, AKR1B1, AKT1, ALDH16A1, ALDH18A1, ALDH1A3, ALDH1B1, ALDH5A1, ALDH9A1, ALDOA, ALDOC, ALYREF, AMPD2, ANAPC1, ANAPC16, ANKMY2, ANKRD13A, ANKRD17, ANKRD28, ANKRD54, ANP32E, ANXA1, ANXA11, ANXA2, ANXA4, ANXA6, ANXA7, AP1B1, AP1G1, AP1M1, AP1M2, AP2A1, AP2A2, AP2B1, AP2M1, AP3B1, AP3D1, AP3M1, APC, APEH, APEX1, API5, APIP, ARCN1, ARF4, ARFGAP1, ARFIP1, ARHGAP1, ARHGAP12, ARHGAP17, ARHGAP18, ARHGAP29, ARHGDIA, ARHGEF1, ARHGEF10, ARHGEF5, ARHGEF7, ARIH1, ARK2N, ARL2, ARL2BP, ARL3, ARL8A, ARPC1A, ARPC1B, ARPC2, ARPC3, ARPC4, ARPC5, ARPC5L, ARPIN, ARRB1, ARRB2, ASAH1, ASCC1, ASH2L, ASL, ASNS, ASPH, ASPSCR1, ASRGL1, ATE1, ATF2, ATG13, ATG16L1, ATG3, ATG4B, ATG5, ATG7, ATIC, ATP13A1, ATP1A1, ATP1B3, ATP5ME, ATP6V1A, ATP6V1B2, ATP6V1C1, ATP6V1F, ATP6V1H, ATPAF1, ATPAF2, ATXN2, ATXN2L, ATXN3, AVL9, BABAM1, BABAM2, BAG1, BAG2, BAG3, BAG4, BAG5, BAG6, BAIAP2, BCAS2, BCAS3, BCAT2, BCL10, BCL9L, BCLAF1, BICD2, BID, BIN1, BIRC6, BKGD, BLMH, BLOC1S1, BLOC1S2, BLOC1S6, BLTP3B, BLVRA, BNIP2, BOD1L1, BOLA3, BOP1, BORCS7, BPHL, BPNT1, BRCA2, BRCC3, BRD4, BROX, BSDC1, BSG, BUB1B, BUB3, BYSL, BZW1, C11orf68, C12orf57, C15orf40, C17orf75, C19orf53, C1orf198, C1orf52, C2orf76, C5orf22, CA13, CAAP1, CAB39, CADM4, CALCOCO2, CALU, CAMK2D, CAMK2G, CAMK4, CAND1, CAP1, CAPG, CAPN1, CAPN2, CAPN7, CAPNS1, CAPZA1, CAPZA2, CAPZB, CARM1, CARMIL1, CARMIL2, CARNMT1, CARS1, CARS2, CASK, CASP6, CASP8, CAV1, CAVIN1, CBFB, CBL, CBR4, CBX1, CBX3, CC2D1A, CCAR1, CCAR2, CCDC174, CCDC186, CCDC6, CCDC86, CCDC91, CCDC93, CCNA2, CCS, CCT2, CCT4, CCT7, CCT8, CCZ1, CD151, CD276, CD2AP, CD44, CD9, CDC16, CDC27, CDC34, CDC37, CDC5L, CDH1, CDK11B, CDK2, CDK4, CDK9, CDKN2AIP, CDYL, CENPF, CERT1, CFAP20, CFAP298, CFAP36, CFL1, CHAC2, CHAF1B, CHD1L, CHEK1, CHEK2, CHID1, CHKB, CHMP2A, CHMP2B, CHMP3, CHMP4A, CHMP7, CHORDC1, CHTF8, CIAO1, CIAO2A, CIAPIN1, CIP2A, CIRBP, CKAP2, CKAP4, CKB, CLIC1, CLIC4, CLIP1, CLIP2, CLNS1A, CLPP, CLSPN, CLTC, CLYBL, CNN2, CNN3, CNOT1, CNOT12, CNOT2, CNOT3, CNOT4, COA4, COA6, COA7, COBLL1, COMMD10, COMMD3, COMMD4, COMMD5, COMMD7, COMMD9, COMT, COPA, COPB1, COPE, COPG2, COPS3, COPS4, COPS6, COPS7A, COPS7B, COQ3, CORO1B, CORO1C, COX4I1, CPNE1, CPNE2, CPNE7, CPOX, CPPED1, CPS1, CPSF2, CPSF3, CPSF6, CPSF7, CRABP2, CRBN, CREB1, CRELD2, CRLF3, CROCC, CRYM, CRYZ, CRYZL1, CS, CSDE1, CSE1L, CSK, CSNK2A1, CSNK2B, CSRP1, CSTF1, CSTF2, CSTF3, CTBP2, CTBS, CTDP1, CTNNA1, CTNNB1, CTNND1, CTPS1, CTPS2, CTR9, CTSA, CTSB, CTSD, CTSL, CTSZ, CUEDC2, CUL1, CUL2, CUL3, CUL4A, CUL4B, CUL5, CUTA, CUTC, CWC22, CYB5R2, CYB5R4, CYFIP1, CYFIP2, CYRIB, D2HGDH, DAB2, DAP, DARS1, DAXX, DAZAP1, DBI, DBN1, DBNL, DBR1, DCAF11, DCAF6, DCAF7, DCAF8, DCBLD2, DCPH1, DCPS, DCTN1, DCTN2, DCTN3, DCTN4, DCUN1D1, DDAH1, DDAH2, DDB1, DDHD2, DDI2, DDX17, DDX19A, DDX3X, DDX42, DDX5, DDX6, DECR1, DGLUCY, DGUOK, DHFR, DHRS11, DHX15, DHX38, DHX40, DHX9, DIMT1, DIP2B, DKC1, DLAT, DLG1, DLGAP4, DLGAP5, DNAAF2, DNAJA1, DNAJA2, DNAJB1, DNAJB11, DNAJC17, DNAJC7, DNAJC9, DNM1L, DNM2, DNMT1, DNPEP, DOHH, DPCD, DPH1, DPH5, DPH7, DPP3, DPP7, DPP8, DPYSL2, DPYSL3, DRAP1, DRG1, DSC2, DSG2, DSTN, DTYMK, DUS1L, DUS2, DUSP12, DUSP23, DUSP3, DYNC1H1, DYNC1I2, EARS2, ECE2, ECH1, ECHDC1, ECHS1, ECI1, ECI2, ECPAS, EDC4, EEA1, EEF1D, EEF1G, EEF2, EFNB2, EFTUD2, EHBP1L1, EHD1, EHD4, EIF1AD, EIF2A, EIF2AK1, EIF2B1, EIF2B3, EIF2S1, EIF2S2, EIF2S3, EIF3A, EIF3C, EIF3E, EIF3K, EIF3L, EIF3M, EIF4A3, EIF4E, EIF4E2, EIF4ENIF1, EIF4G1, EIF4G2, EIF5A, EIF5B, EIF6, EIPR1, ELAC1, ELAC2, ELAVL1, ELF1, ELOA, ELOB, ELOC, ELP1, ELP4, ELP6, EMC8, EMG1, EML2, EML4, ENAH, ENO1, ENO2, ENOPH1, ENOSF1, EOGT, EPB41, EPB41L1, EPB41L2, EPCAM, EPHX2, EPN2, EPRS1, EPS15, EPS15L1, EPS8L2, ERC1, ERH, ERI3, ERICH5, ERO1A, ERP29, ERP44, ESRP1, ETF1, ETHE1, ETNK1, EVPL, EXOC7, EXOSC2, EXOSC3, EXOSC5, EXOSC6, EXOSC7, EXOSC8, EXOSC9, EZR, F11R, FABP5, FAF1, FAM107B, FAM114A1, FAM114A2, FAM120A, FAM169A, FAM3C, FAM50A, FAM91A1, FANCI, FARSA, FARSB, FASN, FASTKD4, FAU, FBXL18, FBXO3, FBXO30, FBXO38, FBXO42, FBXW9, FCHO2, FEN1, FERMT1, FERMT2, FH, FHIP2A, FKBP14, FKBP15, FKBP1A, FKBP4, FKBP5, FKBP7, FKBP9, FLG, FLNB, FLNC, FLYWCH2, FMR1, FN3KRP, FNBP1, FNBP1L, FNTA, FNTB, FOSL1, FPGT, FRG1, FSCN1, FTH1, FTL, FUBP1, FUCA1, FUCA2, G3BP1, G3BP2, GAA, GABARAP, GABARAPL2, GABPA, GAK, GALE, GALM, GALNS, GALT, GAMT, GAPDH, GAPVD1, GAR1, GATC, GBA1, GBE1, GCA, GCC1, GCC2, GCFC2, GDA, GDI1, GDI2, GEMIN5, GET3, GFER, GFM1, GFPT1, GFUS, GGA1, GGA3, GGCT, GGH, GGPS1, GID8, GIGYF2, GINS3, GINS4, GIPC1, GIT1, GLA, GLB1, GLRX, GLRX3, GLRX5, GLTP, GLUD1, GLUL, GMPPB, GMPS, GNAI2, GNB1, GNB1L, GNB2, GNL1, GNPDA1, GNPNAT1, GNS, GOLGA3, GOLGA4, GON7, GOPC, GORASP2, GOT2, GPD1L, GPHN, GPKOW, GPN1, GPRIN1, GPS1, GPX1, GPX4, GRB2, GRK2, GRSF1, GSDMD, GSK3A, GSN, GSPT1, GSS, GSTO2, GSTP1, GTF2F1, GTF2I, GTPBP3, GYG1, GYS1, H1-0, H1-10, H2AX, H2BC21, H4C1, HADH, HADHA, HARS1, HARS2, HCFC1, HDAC2, HDDC2, HDDC3, HDGFL2, HDHD2, HDLBP, HEBP1, HEBP2, HECTD1, HERC4, HEXA, HEXB, HGH1, HGS, HIBADH, HIBCH, HIKESHI, HIP1, HIRIP3, HK1, HLA-A, HLA-G, HMGB3, HMGCL, HMGCS1, HNRNPA3, HNRNPDL, HNRNPH1, HNRNPK, HNRNPLL, HNRNPR, HNRNPU, HNRNPUL1, HOMER1, HOOK1, HOOK3, HPCAL1, HPF1, HS1BP3, HSCB, HSD17B10, HSD17B8, HSDL2, HSF1, HSP90AA1, HSP90AB1, HSPA14, HSPA4, HSPA4L, HSPA5, HSPA8, HSPA9, HSPB1, HSPBP1, HTATSF1, HTRA2, HYOU1, HYPK, IAH1, IARS1, IARS2, IBA57, ID1, IDE, IDH1, IDH2, IDH3A, IFT25, IGBP1, IGF2BP2, IGF2R, IL18, ILKAP, IMPA1, IMPA2, IMPDH2, INTS11, INTS14, INTS9, IPO4, IPO5, IPO8, IPO9, IQGAP1, IRF3, ISCA1, ISCU, ISG15, ISOC1, IST1, ISYNA1, ITCH, ITGA2, ITGA3, ITGB1, ITGB4, ITPA, ITPRID2, JMJD6, JUNB, JUP, KARS1, KCNAB2, KCTD3, KCTD5, KDM1A, KDM3B, KHDC4, KHK, KIAA0930, KIF11, KIF15, KIF2C, KIF5B, KIFBP, KIFC1, KITLG, KLC1, KLC2, KLC3, KLHDC4, KPNA4, KPNA6, KRT18, KTN1, KYAT1, KYAT3, LAD1, LAGE3, LAMP2, LANCL1, LANCL2, LAP3, LARP4, LARP4B, LARP7, LARS2, LDHA, LDHB, LEO1, LGALS3, LGALSL, LGMN, LHPP, LIG1, LIMA1, LIN7C, LIPA, LLPH, LMNA, LMNB1, LMNB2, LONP1, LRBA, LRIF1, LRPAP1, LRPPRC, LRRC20, LRRC40, LRRC47, LRRC57, LRRC59, LRRFIP2, LSM1, LSM14B, LSM2, LSM4, LSM6, LTA4H, LYAR, LYPLA1, LYPLA2, LYPLAL1, LYRM2, LYRM7, LYSMD2, LZTFL1, MACF1, MACO1, MACROD1, MAD2L1, MAEA, MAGED2, MAN2B1, MAP2K2, MAP2K4, MAP3K7, MAP4K4, MAP7D1, MAPK12, MAPK13, MAPK8IP3, MAPKAPK2, MAPKAPK3, MAT2A, MAT2B, MATR3, MB21D2, MBP, MCCC2, MCM2, MCM3, MCM5, MCM6, MCMBP, MCRIP1, MCTS1, MDC1, MDH1, MDH2, ME1, ME2, MECR, MEMO1, MEPCE, METAP2, METTL1, METTL16, MGME1, MICAL3, MICB, MIEN1, MIPEP, MKI67, MKLN1, MLKL, MLYCD, MMAB, MMUT, MNAT1, MND1, MOB1A, MOCOS, MON2, MORF4L1, MOV10, MPI, MPST, MRE11, MRI1, MRPL12, MRPL44, MRPL49, MRPL52, MRPS23, MRRF, MRTO4, MSI2, MSN, MTA1, MTA2, MTHFD1L, MTMR1, MTMR12, MTMR14, MTMR6, MTOR, MTPN, MTREX, MVP, MYDGF, MYH10, MYH14, MYH9, MYL1, MYL12A, MYO18A, MYO1C, MYO1E, MYO6, N4BP1, NAA10, NAA15, NAA25, NABP2, NADK, NADK2, NAGK, NAGLU, NAMPT, NANS, NAPG, NAPRT, NARS2, NASP, NAXE, NCAPG, NCBP1, NCBP2, NCDN, NCK1, NCKAP1, NCOA2, NDRG1, NDRG2, NDRG3, NDUFV3, NECAP2, NECTIN2, NEDD1, NEDD8-MDP1, NEK9, NELFB, NFATC2IP, NFIA, NFKB2, NFKBIB, NFYB, NHEJ1, NHERF2, NHLRC2, NHP2, NHSL1, NHSL3, NIF3L1, NIPBL, NIPSNAP1, NIT1, NLE1, NLN, NME1-NME2, NME2, NME3, NMI, NMRAL1, NMT1, NOL3, NOL7, NONO, NOP16, NOP2, NOPCHAP1, NOTCH2, NPC2, NPLOC4, NQO1, NR2C2AP, NRBF2, NRBP1, NRDC, NRGN, NSFL1C, NSRP1, NSUN2, NT5C2, NT5C3B, NT5DC1, NT5DC2, NT5DC3, NT5E, NTMT1, NUB1, NUCB1, NUCB2, NUCLEOLIN, NUDC, NUDCD3, NUDT12, NUDT19, NUDT2, NUDT21, NUDT3, NUDT9, NUMA1, NUP107, NUP133, NUP153, NUP160, NUP205, NUP214, NUP37, NUP50, NUP54, NUP58, NUP62, NUP85, NUP88, NUP93, NUP98, NUTF2, NXN, ODC1, OGA, OGFOD1, OGT, OLA1, OSBP, OSBPL11, OSBPL9, OSGEP, OTUD4, OTUD6B, OVCA2, OXR1, OXSM, P4HB, PAAF1, PABIR1, PABIR2, PABPC1, PABPC4, PACS1, PACSIN2, PACSIN3, PAFAH1B1, PAIP1, PAIP2, PAK1, PAK2, PALD1, PALLD, PALM, PALM2AKAP2, PANK2, PAPOLA, PAPSS1, PAPSS2, PARK7, PARN, PARP1, PARP4, PARVA, PAXX, PBDC1, PBK, PCBD2, PCCA, PCCB, PCID2, PCMT1, PCNA, PCTP, PCYT1A, PCYT2, PDCD10, PDCD2L, PDCD4, PDCD6, PDCD6IP, PDCL3, PDE6D, PDHA1, PDHB, PDHX, PDIA3, PDIA5, PDLIM5, PDLIM7, PDP1, PDPK1, PDRG1, PDSS1, PDXP, PEBP1, PEF1, PELP1, PEPD, PFDN4, PFN1, PFN2, PGAM1, PGD, PGGHG, PGK1, PGLS, PGM2, PGP, PHAX, PHF5A, PHGDH, PI4KB, PICALM, PIK3CB, PIK3R2, PIN4, PIP4K2B, PIP4K2C, PITHD1, PITPNB, PITRM1, PKIB, PKM, PKN1, PKN2, PLA2G4A, PLAA, PLCB3, PLCG1, PLCG2, PLCH1, PLD3, PLEC, PLEKHM2, PLOD1, PLPBP, PLRG1, PLS1, PLS3, PMM2, PMPCA, PMPCB, PNN, PODXL, POGLUT3, POGZ, POLA1, POLD1, POLD2, POLD3, POLDIP2, POLDIP3, POLE4, POLR1C, POLR2D, POLR2G, POLR2H, POLR2I, POLR3C, POMP, POP7, POU2F1, PPA2, PPAT, PPCDC, PPCS, PPIA, PPID, PPIE, PPIF, PPIH, PPIL4, PPM1G, PPME1, PPP1CB, PPP1R10, PPP1R11, PPP1R18, PPP1R35, PPP1R7, PPP2CB, PPP2R2A, PPP2R5D, PPP3CA, PPP3CB, PPP3R1, PPP4R1, PPP5C, PPP6C, PPP6R1, PPP6R2, PPP6R3, PPT1, PPWD1, PQBP1, PRCC, PRDX1, PRDX2, PRDX3, PREP, PREPL, PRIM1, PRKAR1A, PRKAR2A, PRKAR2B, PRKCSH, PRKDC, PRMT1, PRMT3, PRMT5, PRPF19, PRPF39, PRPF4, PRPF8, PRPS1, PRPS2, PRPSAP1, PRPSAP2, PRRC2A, PRRC2B, PRRC2C, PRXL2B, PSAT1, PSMA5, PSMB3, PSMB9, PSMC1, PSMC2, PSMC3, PSMC5, PSMD12, PSMD14, PSMD2, PSMD3, PSMD4, PSMD5, PSMD8, PSME1, PSME2, PSME4, PSMG1, PSMG2, PSMG3, PSMG4, PSPC1, PSTPIP2, PTAR1, PTER, PTGES2, PTGES3, PTGFRN, PTGR1, PTK2, PTP4A2, PTPN11, PTPN12, PTPN23, PTPN6, PTPRK, PTRHD1, PTS, PUDP, PUF60, PUM2, PURA, PUS1, PUS3, PUS7, PUS7L, PYGB, PYGL, PYM1, PYROXD1, QDPR, QTRT1, QTRT2, RAB10, RAB11B, RAB12, RAB14, RAB18, RAB23, RAB2A, RAB35, RAB3D, RAB3IL1, RAB4A, RAB5B, RAB5C, RAB6A, RAB7A, RAB8A, RABEP1, RABEPK, RABGAP1L, RABGEF1, RABGGTA, RABGGTB, RABL6, RAC1, RACK1, RAD1, RAD21, RAE1, RALA, RANBP2, RANBP3, RANGAP1, RAP1GDS1, RAPH1, RASA1, RB1, RBBP4, RBBP5, RBBP6, RBBP7, RBM10, RBM17, RBM25, RBM26, RBM3, RBM33, RBM39, RBM4, RBM8A, RBMX, RBP7, RCC2, RCN2, RDX, RECQL, REEP5, REEP6, RELA, RELCH, REPS1, REXO2, RFC1, RFC2, RFC4, RFC5, RFK, RFX1, RGS10, RIMOC1, RIOX2, RIPK1, RIPK2, RLIG1, RMDN1, RMND5A, RNASEH2A, RNASEH2B, RNASET2, RNF123, RNF181, RNH1, RNMT, RNPEP, RO60, ROCK1, ROCK2, RPA1, RPA2, RPA3, RPAP3, RPE, RPGRIP1L, RPL10A, RPL13, RPL15, RPL17, RPL18, RPL18A, RPL19, RPL21, RPL22, RPL23, RPL23A, RPL24, RPL27A, RPL3, RPL31, RPL34, RPL35A, RPL36, RPL36AL, RPL38, RPL4, RPL7, RPL7A, RPP14, RPP25L, RPP38, RPP40, RPRD1B, RPS10, RPS11, RPS13, RPS14, RPS15A, RPS16, RPS19, RPS2, RPS25, RPS28, RPS3, RPS3A, RPS4X, RPS6KA1, RPS6KA3, RPS8, RPS9, RPTOR, RPUSD2, RRAGB, RRAGC, RRAS, RRAS2, RRM1, RRP1B, RSL1D1, RTCA, RTF1, RTF2, RTN4, RTRAF, RUFY1, RUVBL1, RUVBL2, S100A10, S100A11, S100A13, S100A14, S100A16, SAAL1, SAFB, SAMHD1, SAP18, SAP30BP, SART1, SART3, SBDS, SBNO1, SCAF11, SCAMP3, SCFD1, SCLY, SCP2, SCRN1, SCRN2, SCYL2, SDE2, SDF4, SDHA, SDSL, SEC13, SEC14L2, SEC14L4, SEC23A, SEC23B, SEC24A, SEC24C, SEC24D, SEC31A, SELENOF, SEPHS1, SEPSECS, SEPTIN2, SEPTIN6, SEPTIN8, SEPTIN9, SERPINB1, SERPINB5, SERPINB6, SERPINB9, SERPINH1, SET, SETD3, SETD7, SF1, SF3A1, SF3A2, SF3B1, SF3B2, SF3B3, SF3B4, SF3B6, SFN, SGTA, SGTB, SH3BP1, SH3BP5L, SH3GLB2, SH3KBP1, SHC1, SHMT2, SIN3A, SIRT1, SLAIN2, SLBP, SLC1A5, SLC2A1, SLC3A2, SLK, SLTM, SLX9, SMAD2, SMAD4, SMARCB1, SMARCC1, SMARCE1, SMC1A, SMC3, SMN1, SMS, SMU1, SMYD5, SNAP29, SNAPIN, SNCA, SNCG, SND1, SNF8, SNRNP200, SNRNP40, SNRPA1, SNRPB2, SNRPC, SNRPD1, SNRPD2, SNRPE, SNRPF, SNRPN, SNU13, SNX1, SNX27, SNX3, SNX4, SNX5, SNX6, SNX8, SORBS3, SORD, SOX9, SP1, SP100, SPAG9, SPTAN1, SPTBN1, SQSTM1, SRA1, SRC, SRGAP2, SRI, SRM, SRP14, SRP19, SRP54, SRP72, SRPK1, SRRM1, SRRM2, SRRT, SRSF1, SRSF3, SRSF4, SRSF5, SRSF7, SRXN1, SSRP1, STAG2, STAM2, STAMBP, STARD10, STAT3, STAT6, STAU1, STK11, STK24, STMN3, STRADA, STRAP, STRBP, STX7, STXBP1, STXBP2, SUB1, SUCLA2, SUCLG2, SUGP1, SUGT1, SULT1A1, SUOX, SUPT16H, SUPT4H1, SUPT5H, SUPT6H, SWAP70, SYF2, SYMPK, SYNCRIP, SYNRG, TAB1, TACC1, TACC2, TACC3, TACO1, TAF10, TAF4, TAGLN, TAGLN2, TANK, TARDBP, TARS1, TATDN1, TBC1D15, TBC1D22A, TBC1D23, TBC1D24, TBCB, TBCC, TBCD, TBCE, TBL1XR1, TCEAL4, TCERG1, TCF20, TCP1, TDP2, TERF2IP, TFRC, THADA, THOC2, THOC3, THOP1, THRAP3, THUMPD1, THUMPD3, THYN1, TIAL1, TIFA, TIGAR, TIMELESS, TIMM13, TIMM8A, TIMM9, TIPRL, TJAP1, TJP1, TK1, TKFC, TKT, TLE3, TLN1, TLN2, TMED8, TMEM263, TMF1, TMOD3, TMPO, TMSB4X, TNFSF13B, TNPO1, TNPO2, TNPO3, TNRC6B, TOLLIP, TOM1L1, TOX4, TP53BP1, TPI1, TPM1, TPMT, TPP1, TPP2, TPPP, TPR, TPX2, TRADD, TRAP1, TRAPPC2L, TRAPPC3, TRAPPC6B, TRIM28, TRIOBP, TRIP10, TRMT1, TRMT10A, TRMT11, TRMT5, TRMT6, TRMU, TRNAU1AP, TRNT1, TRUB1, TSC22D2, TSEN54, TSG101, TSLIG1, TSN, TSNAX, TST, TTC19, TTC27, TTC38, TTC39C, TTC4, TTC9C, TUBA1C, TUBA4A, TUBB, TUBB2A, TUBB3, TUBB4B, TUBB6, TUBE1, TUFM, TUT4, TWF1, TWF2, TXLNA, TXLNG, TXNDC17, TXNDC5, TXNDC9, TXNL1, TXNRD1, TXNRD2, TYMP, TYW5, U2AF2, UAP1, UBA1, UBA2, UBA3, UBA6, UBAP1, UBAP2, UBAP2L, UBE2A, UBE2B, UBE2D1, UBE2D2, UBE2E1, UBE2E3, UBE2G1, UBE2I, UBE2K, UBE2L3, UBE2M, UBE2O, UBE2Q1, UBE2R2, UBE2T, UBE2V1, UBE2V2, UBE2Z, UBE3A, UBE3C, UBE4A, UBE4B, UBFD1, UBL4A, UBL7, UBLCP1, UBQLN1, UBQLN4, UBR1, UBR4, UBR5, UBR7, UBXN1, UBXN7, UCHL3, UCHL5, UFC1, UFD1, UFM1, UGDH, UGGT1, UMPS, UNC119, UNC119B, UNC45A, UPF1, UPP1, UQCRH, URI1, UROD, USO1, USP10, USP14, USP15, USP24, USP39, USP7, USP8, USP9X, UXT, VAC14, VAMP3, VAMP7, VAMP8, VAPB, VARS1, VBP1, VGLL4, VIPAS39, VPS26A, VPS26B, VPS26C, VPS29, VPS33B, VPS35, VPS35L, VPS36, VPS37B, VPS4B, VSNL1, VTI1A, WAPL, WASF2, WASHC2A, WASHC3, WASHC5, WBP11, WBP2, WBP4, WDHD1, WDR12, WDR18, WDR26, WDR4, WDR41, WDR43, WDR44, WDR47, WDR5, WDR54, WDR70, WDR73, WDR77, WDR82, WDR89, WDSUB1, WIPF2, WIPF3, WIPI2, WNK1, WRAP53, WTAP, WWTR1, XPNPEP1, XPNPEP3, XPO1, XPO4, XPO5, XPO7, XPOT, XRCC1, XRCC4, XRCC6, XRN2, XTBD1, YAE1, YAP1, YARS1, YARS2, YJU2, YKT6, YLPM1, YRDC, YTHDC1, YTHDF1, YTHDF2, YTHDF3, YWHAB, YWHAG, YWHAH, YWHAQ, YWHAZ, ZC3H15, ZC3H18, ZC3H4, ZFAND1, ZFAND6, ZFYVE16, ZNF185, ZNF207, ZNF428, ZNF638, ZPR1, ZWILCH, ZWINT, ZYG11B
